Paper: PMC8292510
Gene lists read by software from the paper's tables and supplementary files (Rummagene). Names were converted to human gene symbols, whatever the organism studied; row order is not kept.

Column: 42003_2021_2405_MOESM3_ESM.xlsx-Fig_1B-Bromodomain-containing_protein
Caption: Supplementary Data 1
Genes (43): ASH1L, ATAD2, ATAD2B, BAZ1A, BAZ1B, BAZ2A, BAZ2B, BPTF, BRD1, BRD10, BRD2, BRD3, BRD4, BRD7, BRD8, BRD9, BRDT, BRPF1, BRPF3, BRWD1, BRWD3, CECR2, CREBBP, EP300, KAT2A, KAT2B, KMT2A, PBRM1, PHIP, SMARCA2, SMARCA4, SP100, SP110, SP140, SP140L, TAF1, TAF1L, TRIM24, TRIM28, TRIM33, TRIM66, ZMYND11, ZMYND8

Column: 42003_2021_2405_MOESM3_ESM.xlsx-Fig_6B-Stemness_gene_expression_upon_GSK5959_treatment
Caption: Supplementary Data 1
Genes (6): EPCAM, HEY1, NOTCH1, NOTCH2, POU5F1, PROM1
